Paper: PMC9938782
Gene lists read by software from the paper's tables and supplementary files (Rummagene). Names were converted to human gene symbols, whatever the organism studied; row order is not kept.

Column: BMRI2023-1354738.nxml--Group
Caption: etching or self-etching modes by a single operator. The composite materials are summarized in **Table 1**  Groups, etching protocol, materials, composition, and application techniqueG1G5G2G6G3G7G4G8
Genes (6): BAG6, C6orf47, CLIC1, GPANK1, MSH5, PRB3
